Paper: PMC6261428
Gene lists read by software from the paper's tables and supplementary files (Rummagene). Names were converted to human gene symbols, whatever the organism studied; row order is not kept.

Column: v1.xml-Table_1-Unnamed_0
Genes (23): ABR, ALS2, ARHGEF18, ARHGEF39, DOCK1, DOCK10, DOCK2, DOCK3, DOCK4, DOCK5, DOCK6, DOCK7, DOCK8, ECT2, FARP1, FARP2, KALRN, MCF2, NGEF, PLEKHG4, SOS1, SPATA13, TRIO
